Gene lists read by software from the paper's tables and supplementary files (Rummagene). Names were converted to human gene symbols, whatever the organism studied; row order is not kept.

Genes (165): ACAP3, ADAP1, ADCK2, ADRM1, AGBL5, ALDH16A1, ALDH1A1, ALDH3A2, AMDHD2, ANTKMT, ASAP1, ATP5PF, CACNA1A, CCDC85B, CCL28, CD320, CENPM, CEP120, CHPF, CLP1, COMMD6, COX8A, CREB3, DALRD3, DCXR, DGCR6L, DGKQ, DMPK, DOHH, DRC11, DYNC2I2, DZANK1, EDDM13, EIF3C, EMP1, ENDOG, ERI3, FAAP100, FAM174C, FAM181B, FBXL6, FEM1A, FGFR4, FNDC8, FTH1, FXYD5, FZD5, GATD3, GJC2, GNLY, GRIK4, HEATR1, HGH1, HNRNPM, IER2, IFITM1, IL1B, IMP3, INKA2, IRF2BP1, ITGA10, JAG2, KDM7A, KRT86, LRRC45, MACC1, MAPK10, MAPRE3, MAZ, MCAT, MRM1, MRPL12, MRPL23, MRPL9, MT-ATP6, MT-ATP8, MT-CO2, MT-CO3, MT-CYB, MT-ND1, MT-ND2, MT-ND3, MT-ND4, MT-ND4L, MT-ND5, MT1X, MYH3, NDUFB1, NME2, NOTCH1, NPDC1, NR2F6, NUDCD3, NUDT3, NUSAP1, OTOF, PARP10, PCCA, PCGF2, PDF, PEMT, POLRMT, PPARG, PPP1R16A, PPP1R35, PRELID1, PRIM1, PTPRM, PWWP2B, RAB5C, REPIN1, RFXANK, RGPD5, RGPD8, RGS2, RPL23, RPL23A, RPL29, RPL32, RPL37, RPL38, RPL39, RPS27, RPSA2, RPUSD1, SAPCD2, SCRIB, SDF2L1, SEC61G, SEMA3B, SERF1B, SIRT7, SIVA1, SLC25A10, SLC27A4, SLC30A1, SPINK8, STAT2, STUB1, TACO1, TATDN2, TCIM, TELO2, TFAP2E, THAP11, TMEM102, TMEM238, TMPRSS7, TNC, TPGS1, TRAF4, TRIM28, TRMT61A, TTC9C, UFSP1, VARS1, VWA1, ZNF169, ZNF37A, ZNF480, ZNF696, ZNF706, ZNF821, ZP1, ZSCAN26
Column: 12950_2022_315_MOESM1_ESM.docx-0-Gene_name
Caption: After the isolation of CSE, the quality control of **1**  Additional file 1

Paper: PMC9628085
